Paper: PMC6423797 (part 2 of 2)
Gene lists read by software from the paper's tables and supplementary files (Rummagene). Names were converted to human gene symbols, whatever the organism studied; row order is not kept.

Column: 12263_2019_632_MOESM2_ESM.xlsx-AM-6-Unnamed_6
Genes (717): A1BG, ABCA1, ABCB4, ABCB8, ABCC5, ABO, ABR, ACE, ACOX1, ACTA2, ACTB, ACVR1B, ADAMTS17, ADGB, ADPRH, AFF1, AFF4, AGO1, AGPAT3, AGRN, AHDC1, ALCAM, ALG5, ALKBH8, AMD1, AMH, AMMECR1L, ANGPT1, ANKFY1, ANKRD37, ANXA1, AP1B1, AP3D1, APP, AQP9, ARHGAP19, ARHGEF2, ARID5B, ARL4A, ARMC5, ARMH3, ARPC1A, ARPC1B, ARPC4, ARSB, ASAP1, ASB7, ASCL4, ASXL1, ASXL2, ATAD5, ATP2A2, ATP2C1, AZIN1, B3GLCT, B4GALNT4, BAZ2A, BBIP1, BIRC3, BMP1, BRD2, BTG2, C1QTNF2, C1QTNF3, C1orf226, C2CD4D, C2orf81, C3, C6orf47, C8orf58, C9orf85, CA8, CACNA2D1, CAPN1, CASP10, CBFA2T2, CCDC186, CCDC62, CCDC88C, CCL17, CCL2, CCL20, CCNF, CCNK, CCNL1, CD200, CD276, CD58, CD69, CDC14B, CDC42BPB, CDHR4, CDIN1, CDKAL1, CDYL2, CENPE, CEP250, CERS2, CERS4, CFTR, CHAC1, CHD6, CHGA, CHI3L2, CITED2, CITED4, CIZ1, CKM, CLASP2, CLBA1, CLCN2, CLCN6, CLDN15, CLDN23, CLIC2, CLIP1, CLK1, CLMP, CLSTN1, CNOT1, COL17A1, COL1A1, COL3A1, COL4A1, COL6A1, COPS7B, CREBRF, CREG1, CSE1L, CSF2, CTDP1, CTDSPL, CTSB, CTSD, CUTA, CXCL2, CYB561D1, CYP24A1, CYP27C1, DCAF12, DCAF17, DCAF7, DCPH1, DDI2, DDIT4, DDOST, DDR1, DDX3X, DDX41, DECR1, DES, DGCR2, DHRS7, DIABLO, DLG3, DLX2, DMTF1, DNAJB1, DNAL1, DNM1, DNM1L, DNMBP, DNMT3A, DPH3, DPP8, DPPA5, DPT, DRAM1, DSTN, DTD2, DZANK1, EDEM3, EEF2K, EFCAB14, EFNB1, EGFR, EHHADH, EID3, EIF4A2, EIF4G3, ELANE, EMSY, EN1, ENPP4, ENTREP3, EPC2, ERBB2, ESYT2, ETNK1, ETS2, EXD3, EZH1, FAM131B, FAM43A, FAM53B, FANCA, FARS2, FBXO32, FCMR, FERMT2, FGFR1, FGL2, FKBP1A, FLRT3, FLT1, FOS, FOXE1, FOXF2, FOXL2NB, FOXN3, FRMD6, FTSJ1, GADD45G, GALNS, GASK1B, GBP5, GCN1, GJB5, GJC1, GK, GLIS2, GM2A, GMEB2, GNAI2, GNAS, GNG4, GOLGA3, GOLGA5, GOLT1B, GPBP1, GPD1L, GPNMB, GPR137, GPRC5C, GRIFIN, GRK7, GTF2H2, GTF2H4, GTF3C4, GTPBP2, GZMA, H2BC3, H3-3A, HADHA, HAS2, HEATR4, HEBP1, HERC2, HERC4, HHEX, HIPK3, HIVEP1, HKDC1, HLA-DQA1, HMG20A, HMGA1, HMGB3, HMGXB3, HMOX1, HNF1A, HNRNPUL2, HOOK3, HPCA, HS2ST1, HSP90AA1, HSPA1A, HSPA1B, HSPG2, HSPH1, HYAL2, IARS1, IER3, IGF1R, IGF2BP1, IGF2BP2, IHO1, IKZF5, IL1A, INPP5F, INTS6, INTS7, IPMK, IPO8, IQSEC2, IRAG2, ITGB3, ITM2C, IVD, JAG1, JPH3, KANSL1, KBTBD7, KCNB2, KCNMA1, KDM2A, KDM3A, KDM6A, KHDC3L, KHDC4, KIAA1217, KIF1B, KIF24, KIF3B, KIF7, KIFC2, KIR2DL1, KIZ, KLF16, KLF4, KLHDC10, KLHL21, KMT2D, KMT2E, KMT5A, KXD1, LAMA5, LAMB1, LAMB3, LARP1, LBR, LCN9, LDB3, LGI3, LGMN, LIFR, LILRB3, LIMK2, LMTK2, LRP8, LRRC14, LTB, LTBP4, MACF1, MAGI1, MAN2A2, MAP3K1, MAP3K8, MAP4K3, MAPK14, MAPKAPK3, MAPKBP1, MARCHF6, MARCHF7, MARK2, MBIP, MBOAT4, MBTPS1, MDFI, MDM4, MECP2, MED14, MED15, MEGF8, MESP1, MGAT2, MICAL2, MIDEAS, MLX, MMD, MMRN2, MMUT, MORC4, MOSPD2, MSI2, MST1R, MT-CYB, MT-ND2, MT-ND6, MT3, MTIF2, MTOR, MUC13, MVB12B, MX2, MYADM, MYH10, MYH9, MZF1, NCOR1, NCOR2, NDRG1, NDST1, NDST2, NDUFS2, NEK7, NELFCD, NEO1, NF1, NFATC2, NFATC4, NFIL3, NFS1, NFYB, NHSL2, NIPA1, NISCH, NKAIN2, NKRF, NLK, NMNAT3, NPHP4, NRP2, NSD1, NSUN6, NT5DC4, NTPCR, NUBPL, NUDT14, NUP210, NUP214, OAT, OBSCN, OLIG3, OPRL1, OSR1, OTUD4, OXT, PACSIN2, PALS1, PAN2, PARN, PASK, PBK, PBX3, PCDH7, PCGF2, PCK2, PCLAF, PCSK6, PCYOX1L, PDE4A, PDE5A, PDGFA, PDPR, PDX1, PELI1, PEX19, PFKFB4, PFN2, PGPEP1L, PHC3, PHF2, PHRF1, PI4K2B, PIF1, PIGU, PIK3AP1, PINK1, PKD2, PKN3, PLCE1, PLPP4, PLXNA1, PMVK, PNRC1, POFUT1, POGLUT1, POLM, POLR3A, POMC, POU2F1, PPIG, PPP1CB, PPP1R2, PPP1R26, PPP1R3C, PPP4R3A, PPT2, PPY, PRAP1, PRB2, PRDM1, PRDM15, PRM2, PRPF39, PRPS1, PRR5, PRRC2A, PRSS23, PSAT1, PSD, PSEN2, PSMB8, PTBP2, PTGFRN, PTMS, PTPN1, PURB, PWWP2B, PYM1, QDPR, R3HDM4, RAB11FIP2, RAB22A, RAI14, RAP1GAP, RASGRP1, RASL11B, RASSF3, RBBP6, RBFOX2, RBM14, RBM34, RBM45, RCC2, RDH10, REEP4, REL, RERE, REST, RIPOR2, RIPOR3, RLBP1, RMDN3, RMND1, RND2, RNF111, RNF141, RNF168, RNF215, RPL23A, RPL34, RPL36A, RPL6, RPS20, RPS21, RPS27, RPS6, RPSA, RRBP1, RSBN1, RSF1, RSRC2, RTN4, SAMD8, SAP30L, SARAF, SBK1, SCAF8, SCAMP2, SCARB2, SCD, SCML4, SDHA, SEC23A, SEC23IP, SEC62, SEMA3B, SEMA3G, SERAC1, SERPINC1, SETDB2, SETX, SF1, SFPQ, SGCB, SGO1, SH3D19, SHISA2, SHTN1, SIRPA, SIX1, SLC12A4, SLC1A5, SLC25A12, SLC28A1, SLC29A1, SLC31A1, SLC35E2B, SLC39A1, SLC4A2, SLC4A7, SLC50A1, SLC7A11, SLMAP, SLTM, SMAD2, SMC3, SMTN, SNAI1, SNUPN, SOCS1, SOCS3, SON, SOS2, SPAG7, SPARC, SPART, SPC25, SPMAP1, SPTY2D1, SREBF2, SRF, SRP54, SRSF10, SRSF4, SSH1, SSR1, STAG2, STC2, STRBP, STX17, SUDS3, SUN2, SUSD6, SYNDIG1, SYNGR2, TAF1D, TAF4, TAP1, TAP2, TCF12, TDO2, TEAD4, TENT5A, TENT5C, TERT, TEX13B, TEX14, TGFA, THBD, THBS1, THOC2, THSD4, TM7SF2, TMCC2, TMEM101, TMEM144, TMEM187, TMEM201, TMEM229B, TMEM258, TMEM260, TMEM33, TMPRSS6, TNFAIP3, TNFRSF10B, TNFSF12, TNRC6B, TNS1, TOR1A, TPBG, TPM4, TRAFD1, TRARG1, TRIM72, TRMT10A, TRMT6, TTC14, TTC5, TTF1, TUBA1B, TUBGCP3, TUSC2, TXNRD1, TYW2, UAP1, UBAP2L, UBE2J1, UBE2J2, UBR5, UBXN2A, UCK2, UGGT1, UNK, URI1, URM1, USP18, USP24, USP30, UTF1, UTP6, VANGL1, VPS13D, VPS18, VPS37B, VPS72, VWA7, WDCP, WDFY3, WDR11, WDR44, WDR81, WDR91, WNK1, WWP1, XKR8, YBX3, YIPF5, YTHDC2, ZBTB37, ZBTB7A, ZBTB7C, ZC3H10, ZFHX3, ZFP2, ZFP41, ZHX3, ZIC4, ZMYND8, ZNF142, ZNF250, ZNF256, ZNF34, ZNF398, ZNF449, ZNF512, ZNF518B, ZNF644, ZNF687, ZNF705A, ZNF750, ZNF764, ZNF99, ZRANB1, ZSWIM8, ZUP1

Column: 12263_2019_632_MOESM2_ESM.xlsx-E6-Supplementary_file_S2_Differential_expressed_genes_DEGs_for_comparison_of_E6_vs_Control_at_6_hours
Genes (68): AMBP, ANKHD1, BCL10, BIRC3, CCL20, CCN2, CD69, CFAP299, CHAC1, CSF2, CXCL2, DDIT4, DPPA5, EDEM1, EDN3, EFNA1, EGLN3, ERRFI1, FOS, GPCPD1, GPT2, HBEGF, IARS1, IER3, IL1A, IRF2BP2, KLF7, LGMN, LSM5, LTB, MMP9, MT-ND4, MT-ND5, MT-ND6, NCOR2, NDRG1, NFIL3, NFKBIE, NUAK2, OPRL1, PCK2, PDLIM5, PIM1, PINK1, PLAU, PPP1R3C, PRDM1, PSAT1, RASL11B, RHOV, RPS23, SFPQ, SHISA2, SLC25A12, SLC7A11, SNAI1, SNRPF, SOX9, STC2, STOML3, TCIM, TNFAIP3, TNFRSF10B, TRMT10A, WNK1, ZC3H10, ZNF341, ZNF710

Column: 12263_2019_632_MOESM2_ESM.xlsx-E6-Unnamed_5
Genes (71): AMBP, ANKHD1, ANKRD37, BCL10, BIRC3, CCL20, CCN2, CD69, CFAP299, CHAC1, CSF2, CXCL2, DDIT4, DPPA5, EDEM1, EDN3, EFNA1, EGLN3, ERRFI1, FOS, FST, GPCPD1, GPT2, HBEGF, IARS1, IER3, IL1A, IRF2BP2, KLF7, LGMN, LSM5, LTB, MIDEAS, MMP9, MT-ND4, MT-ND5, MT-ND6, NCOR2, NDRG1, NFIL3, NFKBIE, NUAK2, OPRL1, PCK2, PDLIM5, PIM1, PINK1, PLAU, PPP1R3C, PRDM1, PSAT1, RASL11B, RHOV, RPS23, SFPQ, SHISA2, SLC25A12, SLC7A11, SNAI1, SNRPF, SOX9, STC2, STOML3, TCIM, TNFAIP3, TNFRSF10B, TRMT10A, WNK1, ZC3H10, ZNF341, ZNF710

Column: 12263_2019_632_MOESM2_ESM.xlsx-C-E6-Supplementary_file_S2_Differential_expressed_genes_DEGs_for_comparison_of_C-E6_vs_Control_at_6_hours
Genes (104): AFF1, AGGF1, AHDC1, ALG5, AMBP, ANXA1, AP1B1, APH1B, ARCN1, ARPC1B, ATP6V0A1, B3GALT4, C3, CBX6, CCL2, CHEK1, CLCN6, CLMP, COLGALT1, CRISPLD2, CYP24A1, DCAF17, DCAF7, DSTN, DTD2, ENPP4, FBXO32, FGFR4, GBF1, GMEB2, GRIFIN, H1-3, H1-5, HADHA, HMOX1, HNRNPUL2, ICOSLG, IFNA1, IHO1, ITGB3, ITGB4, KXD1, LEPROT, LIFR, LMAN2, LMO4, LRP8, MECP2, MIGA2, MMUT, MORF4L1, NDST1, NF1, NFATC2, NFYB, NHSL2, NKRF, NSD1, NT5DC4, OXTR, PCDH1, PCYOX1L, PIK3AP1, PKD2, PNRC1, PPP1R3C, PRDM15, PRICKLE1, PRSS23, PSD, PTGFRN, PUM3, RIPOR2, RPL34, RPL36A, RPL6, RPS20, RPS27, RPSA, SAP30L, SERAC1, SNUPN, SPRY2, SSR1, STRBP, TAF1D, TEX14, THBD, THBS1, TMEM258, TNS1, TPBG, TPM4, TPST2, UBC, UBE2J1, WFDC5, ZC3H10, ZDHHC8, ZFHX3, ZFP2, ZNF250, ZNF512, ZNF687

Column: 12263_2019_632_MOESM2_ESM.xlsx-C-E6-Unnamed_6
Genes (110): AFF1, AGGF1, AHDC1, ALG5, AMBP, ANGPT1, ANXA1, AP1B1, APH1B, ARCN1, ARPC1B, ATP6V0A1, B3GALT4, C3, CA8, CBX6, CCL2, CHEK1, CLCN6, CLMP, COL3A1, COLGALT1, CRISPLD2, CYP24A1, DCAF17, DCAF7, DSTN, DTD2, ENPP4, FBXO32, FGFR4, GBF1, GMEB2, GRIFIN, H1-3, H1-5, HADHA, HMOX1, HNRNPUL2, HSPG2, ICOSLG, IFNA1, IHO1, ITGB3, ITGB4, KXD1, LEPROT, LIFR, LMAN2, LMO4, LRP8, MECP2, MIGA2, MMUT, MORF4L1, NDST1, NF1, NFATC2, NFYB, NHSL2, NKRF, NSD1, NT5DC4, OXTR, PCDH1, PCYOX1L, PIK3AP1, PKD2, PNRC1, PPP1R3C, PRDM15, PRICKLE1, PRSS23, PSD, PTGFRN, PUM3, RIPOR2, RPL23A, RPL34, RPL36A, RPL6, RPS20, RPS27, RPSA, SAP30L, SERAC1, SHTN1, SNUPN, SPRY2, SSR1, STRBP, TAF1D, TEX14, THBD, THBS1, TMEM258, TNS1, TPBG, TPM4, TPST2, UBC, UBE2J1, WFDC5, ZC3H10, ZDHHC8, ZFHX3, ZFP2, ZNF250, ZNF512, ZNF687

Column: 12263_2019_632_MOESM2_ESM.xlsx-H-E6-Supplementary_file_S2_Differential_expressed_genes_DEGs_for_comparison_of_H-E6_vs_Control_at_6_hours
Genes (94): ACSL1, ALG5, AMBP, ANXA1, ARL4A, ARPC1B, B3GALT4, BRMS1L, CACNA2D1, CBX6, CCL17, CCL2, CCL4, CCNK, CDYL2, CFLAR, CHI3L2, CLIC3, CLMP, COL17A1, COL6A1, CSE1L, CYP24A1, DLEC1, DPT, DTD2, ENPP4, FTSJ1, GBF1, GCDH, GMEB2, GTF3C4, HAS3, HIVEP1, HMOX1, HNRNPUL2, HSPB8, IFNA1, IGF2BP1, IGF2BP2, IHO1, ITGB3, KXD1, LIFR, MBTPS1, MMP9, MMUT, MT-ATP6, MT-CO1, MT-ND2, MT-ND5, NDST1, NF1, NFATC2, NHSL2, NRP2, NT5DC4, OPRL1, OSR1, PIF1, PNRC1, POU2F1, PPP1R3C, RASGRP1, RIPOR2, RPL34, RPL36A, RPL6, RPS20, RPS27, RPSA, SAP30L, SCAF8, SEMA3B, SERAC1, SETDB2, SHTN1, SLMAP, SLTM, TAF1D, TEX14, THBS1, TMEM229B, TMEM68, TPM4, TPST2, TRMT10A, UBE2J1, VARS1, VPS72, ZC3H10, ZFP2, ZNF250, ZNF705A

Column: 12263_2019_632_MOESM2_ESM.xlsx-H-E6-Unnamed_5
Genes (97): ACSL1, ALG5, AMBP, ANXA1, ARL4A, ARPC1B, B3GALT4, BRMS1L, CA8, CACNA2D1, CBX6, CCL17, CCL2, CCL4, CCNK, CDYL2, CFLAR, CHI3L2, CLIC3, CLMP, COL17A1, COL3A1, COL6A1, CSE1L, CYP24A1, DLEC1, DPT, DTD2, ENPP4, FTSJ1, GBF1, GCDH, GMEB2, GTF3C4, HAS3, HIVEP1, HMGA1, HMOX1, HNRNPUL2, HSPB8, IFNA1, IGF2BP1, IGF2BP2, IHO1, ITGB3, KXD1, LIFR, MBTPS1, MMP9, MMUT, MT-ATP6, MT-CO1, MT-ND2, MT-ND5, NDST1, NF1, NFATC2, NHSL2, NRP2, NT5DC4, OPRL1, OSR1, PIF1, PNRC1, POU2F1, PPP1R3C, RASGRP1, RIPOR2, RPL23A, RPL34, RPL36A, RPL6, RPS20, RPS27, RPSA, SAP30L, SCAF8, SEMA3B, SERAC1, SETDB2, SHTN1, SLMAP, SLTM, TAF1D, TEX14, THBS1, TMEM229B, TMEM68, TPM4, TPST2, UBE2J1, VARS1, VPS72, ZC3H10, ZFP2, ZNF250, ZNF705A

Column: 12263_2019_632_MOESM2_ESM.xlsx-S-E6-Supplementary_file_S2_Differential_expressed_genes_DEGs_for_comparison_of_S-E6_vs_Control_at_6_hours
Genes (34): ACTB, ALKBH2, ANXA1, ARSB, CASP10, CHI3L2, CREG1, DLEC1, DTD2, EMC8, FKBP1A, GTF3C4, HMOX1, IARS1, LRP8, MT-ATP6, MT-ND4, MT-ND5, NHSL2, OXTR, PCLAF, PNRC1, PPP1R3C, PRICKLE1, RIPOR2, RPL34, RPL36A, SHTN1, STC2, TAF1D, THBS1, TPM4, TUFM, ZNF512

Column: 12263_2019_632_MOESM2_ESM.xlsx-S-E6-Unnamed_5
Genes (36): ACTB, ALKBH2, ANXA1, ARSB, CA8, CASP10, CHI3L2, CREG1, DLEC1, DTD2, EMC8, FKBP1A, GTF3C4, HMOX1, HSPA1A, IARS1, LRP8, MT-ATP6, MT-ND4, MT-ND5, NHSL2, OXTR, PCLAF, PNRC1, PPP1R3C, PRICKLE1, RIPOR2, RPL34, RPL36A, SHTN1, STC2, TAF1D, THBS1, TPM4, TUFM, ZNF512

Column: 12263_2019_632_MOESM2_ESM.xlsx-AM-E6-Supplementary_file_S2_Differential_expressed_genes_DEGs_for_comparison_of_AM-E6_vs_Control_at_6_hours
Genes (272): ABCG1, ABHD2, ABR, ACO1, ACTB, ACTL9, ACVR1B, AFF1, AFF4, AGGF1, AGO1, AGPAT3, AGRN, AHDC1, ALKBH8, AMBP, ANXA1, APEX1, AQP9, ARPC1B, ARSB, ASXL1, ATP2A2, ATP6V0A1, BCAM, BCR, BIRC6, BMP1, C1QTNF3, CACNA2D1, CASP10, CCDC88C, CCL2, CCNF, CCNK, CD200, CDC42BPB, CDKAL1, CDYL2, CEP250, CHD6, CHI3L2, CLCN2, CLIC2, CLIC3, CLIP1, CLMP, CLSTN1, COL17A1, COL1A1, COL4A1, COL6A1, COLGALT1, CREG1, CSF2, CTSB, CTSD, CYP24A1, DCAF7, DDOST, DECR1, DGCR2, DHCR24, DNAJB1, DNM1, DNM1L, DPT, DTD2, EEF2K, EMC8, EN1, ENPP4, EP400, ERBB2, ESYT2, EZH1, FBXL6, FBXO32, FCMR, FGFR1, FKBP1A, FLT1, FTSJ1, GASK1B, GM2A, GMEB2, GNAI2, GNAS, GPD1L, GRK7, GTF3C4, H6PD, HIVEP1, HKDC1, HMG20A, HMOX1, HNRNPUL2, IARS1, ICOSLG, IFNA1, IGF1R, IGF2BP1, IGF2BP2, IHO1, IKZF5, IRAG2, ITGB3, ITGB4, KCNMA1, KDM2A, KIF11, KLHL21, KMT5A, KXD1, LAMB1, LAMB3, LDB3, LETM1, LGALS3BP, LGMN, LIFR, LILRB3, LMAN2, MAN2A2, MAN2B1, MAP4K3, MARK2, MBOAT4, MDFI, MECP2, MED14, MED15, MEGF8, MGAT2, MLX, MMD, MMRN2, MMUT, MRTFB, MSI2, MST1R, MTR, MVB12B, MYH9, MYL2, NAA25, NCOR2, NDST1, NDST2, NDUFS2, NF1, NFATC2, NFYB, NHSL2, NIPA1, NKRF, NLK, NMNAT3, NRP2, NT5DC4, NUP210, OBSCN, OPRL1, OTUD4, P4HA2, PALS1, PCDH7, PCLAF, PCSK6, PDX1, PEX19, PHF2, PI4K2B, PIK3AP1, PKD2, PLAGL2, PLBD2, PLEKHA7, POFUT1, POLG, POU2F1, PPP1CB, PPP4R3A, PRPF39, PRPS1, PRR3, PRSS23, PTBP2, PTGFRN, PYM1, RASGRP1, RBM34, RBM45, RC3H1, RERE, RLBP1, RNF168, RPL34, RPL36A, RPS27, RRBP1, RSF1, SAMD8, SARAF, SBK1, SCAMP2, SCD, SEC23A, SEMA6A, SERAC1, SETX, SHTN1, SIX1, SLC12A4, SLC35E2B, SLC41A2, SLC46A1, SLC4A7, SLMAP, SLTM, SPAG7, SPARC, SPRY2, SREBF2, SRF, SSR1, STX17, SYNGR2, TAF1D, TAP1, TAP2, TENT5A, TEX14, THBS1, TMEM187, TMEM258, TNRC6B, TNS1, TOR1A, TOX4, TPBG, TPM4, TRIM72, TRMT10A, TTF2, UAP1, UBE2J1, UBR5, UBXN2A, UGGT1, USP18, UTP6, VDAC1, VPS13A, VPS13D, VPS72, WDFY3, WWP1, YBX3, YTHDC2, ZBTB7A, ZC3H10, ZC3H3, ZFP2, ZFX, ZHX3, ZNF250, ZNF256, ZNF474, ZNF644, ZNF705A, ZUP1

Column: 12263_2019_632_MOESM2_ESM.xlsx-AM-E6-Unnamed_5
Genes (286): ABCG1, ABHD2, ABR, ACO1, ACTB, ACTL9, ACVR1B, AFF1, AFF4, AGGF1, AGO1, AGPAT3, AGRN, AHDC1, ALKBH8, AMBP, ANGPT1, ANXA1, APEX1, AQP9, ARPC1B, ARSB, ASXL1, ATP2A2, ATP6V0A1, BCAM, BCR, BIRC6, BMP1, C1QTNF3, CACNA2D1, CASP10, CCDC88C, CCL2, CCNF, CCNK, CD200, CD276, CDC42BPB, CDKAL1, CDYL2, CEP250, CHD6, CHI3L2, CLCN2, CLIC2, CLIC3, CLIP1, CLMP, CLSTN1, COL17A1, COL1A1, COL3A1, COL4A1, COL6A1, COLGALT1, CREG1, CSF2, CTSB, CTSD, CYP24A1, DCAF7, DCPH1, DDOST, DECR1, DGCR2, DHCR24, DNAJB1, DNM1, DNM1L, DPT, DTD2, EEF2K, EMC8, EN1, ENPP4, EP400, ERBB2, ESYT2, EZH1, FBXL6, FBXO32, FCMR, FGFR1, FHL1, FKBP1A, FLT1, FOXF2, FTSJ1, GASK1B, GM2A, GMEB2, GNAI2, GNAS, GPD1L, GRK7, GTF3C4, H6PD, HAS2, HIVEP1, HKDC1, HLA-DQA1, HMG20A, HMGA1, HMOX1, HNRNPUL2, HSPG2, IARS1, ICOSLG, IFNA1, IGF1R, IGF2BP1, IGF2BP2, IHO1, IKZF5, IRAG2, ITGB3, ITGB4, KCNMA1, KDM2A, KIF11, KLHL21, KMT5A, KXD1, LAMB1, LAMB3, LDB3, LETM1, LGALS3BP, LGMN, LIFR, LILRB3, LMAN2, MAN2A2, MAN2B1, MAP4K3, MARK2, MBOAT4, MDFI, MECP2, MED14, MED15, MEGF8, MGAT2, MICAL2, MLX, MMD, MMRN2, MMUT, MRTFB, MSI2, MST1R, MTR, MVB12B, MYH9, MYL2, NAA25, NCOR2, NDST1, NDST2, NDUFS2, NF1, NFATC2, NFYB, NHSL2, NIPA1, NKRF, NLK, NMNAT3, NRP2, NT5DC4, NUP210, OBSCN, OPRL1, OTUD4, P4HA2, PALS1, PCDH7, PCLAF, PCSK6, PDX1, PEX19, PHF2, PI4K2B, PIK3AP1, PKD2, PLAGL2, PLBD2, PLEKHA7, PNRC1, POFUT1, POLG, POU2F1, PPP1CB, PPP4R3A, PRPF39, PRPS1, PRR3, PRSS23, PTBP2, PTGFRN, PYM1, RASGRP1, RBM34, RBM45, RC3H1, RERE, RLBP1, RNF168, RPL34, RPL36A, RPS27, RRBP1, RSF1, SAMD8, SARAF, SBK1, SCAMP2, SCD, SEC23A, SEMA6A, SERAC1, SETX, SHTN1, SIX1, SLC12A4, SLC35E2B, SLC41A2, SLC46A1, SLC4A7, SLMAP, SLTM, SPAG7, SPARC, SPRY2, SREBF2, SRF, SSR1, STX17, SYNGR2, TAF1D, TAF4B, TAP1, TAP2, TENT5A, TEX14, THBS1, TMEM187, TMEM258, TNFRSF1A, TNRC6B, TNS1, TOR1A, TOX4, TPBG, TPM4, TRIM72, TRMT10A, TTF2, UAP1, UBE2J1, UBR5, UBXN2A, UGGT1, USP18, UTP6, VDAC1, VPS13A, VPS13D, VPS72, WDFY3, WWP1, YBX3, YTHDC2, ZBTB7A, ZC3H10, ZC3H3, ZFP2, ZFX, ZHX3, ZNF250, ZNF256, ZNF474, ZNF644, ZNF705A, ZUP1

Column: 12263_2019_Article_632.nxml--
Caption: FC measured in each microarray comparison, is provided in a separate sheet. In Table **6**  Secreted immune EPs higher expressed in IPECJ2 cells upon exposure to micro algae extracts alone and mixtures of extracts and ETECCCL17CXCL2CXCL8IFNA1IFNL1HMOX1ITGB3THBS1
Genes (8): CCL17, CXCL2, CXCL8, HMOX1, IFNA1, IFNL1, ITGB3, THBS1

Column: 12263_2019_632_MOESM3_ESM.xlsx-A_regulatory_genes-Supplementary_file_S3_Differential_expressed_genes_DEGs_with_potential_regulatory_function_in_pathways_and_related_biological_processes
Caption: chemicals were extracted from all DEGs mapped to enriched pathways/biological processes. In Additional file **3**  DEGs involved in specific biological processes. A). Regulatory genes. B). Immune effector proteins (EPs). C). NRF2-pathway. D). Beta-oxidation. (XLSX 54 kb)
Genes (8): ANXA1, BTRC, ISG15, MYLK, NFKBIA, PIAS2, RPN2, TNFAIP3

Column: 12263_2019_632_MOESM3_ESM.xlsx-A_regulatory_genes-Unnamed_10
Genes (6): ANXA1, CASP10, HMOX1, NFKBIE, SPARC, TNFAIP3

Column: 12263_2019_632_MOESM3_ESM.xlsx-A_regulatory_genes-Unnamed_23
Genes (14): ANXA1, BTRC, CASP10, HMOX1, HSPA1A, HSPA1B, ISG15, MYLK, NFKBIA, NFKBIE, PIAS2, RPN2, SPARC, TNFAIP3

Column: 12263_2019_632_MOESM3_ESM.xlsx-B_immune-EPs-Supplementary_file_S3_Differential_expressed_genes_DEGs_with_an_immune_effector_function
Genes (16): CCL4, CCL5, CSF3, CXCL2, HMOX1, IFNL1, IL1A, ITGA6, ITGAV, ITGB3, ITGB5, MMP7, MUC4, RTN4, SPARC, THBS1

Column: 12263_2019_632_MOESM3_ESM.xlsx-B_immune-EPs-Unnamed_11
Genes (26): APP, BMP1, C3, CCL17, CCL2, CCL20, CCL4, CSF2, CXCL2, HMOX1, ICOSLG, IFNA1, IL1A, ITGA5, ITGAV, ITGB3, ITGB4, MMP9, MUC4, NRP2, PDGFA, PLAU, PTGS2, SPARC, TGFA, THBS1

Column: 12263_2019_632_MOESM3_ESM.xlsx-B_immune-EPs-Unnamed_23
Genes (36): APP, BMP1, C3, CCL17, CCL2, CCL20, CCL4, CCL5, CSF2, CSF3, CXCL2, CXCL8, HMOX1, HSPG2, ICOSLG, IFNA1, IFNL1, IFNW1, IL1A, ITGA5, ITGA6, ITGAV, ITGB3, ITGB4, ITGB5, MMP7, MMP9, MUC4, NRP2, PDGFA, PLAU, PTGS2, RTN4, SPARC, TGFA, THBS1

Column: 12263_2019_632_MOESM3_ESM.xlsx-D_beta-oxidation-Supplementary_file_S3_Differential_expressed_genes_DEGs_involved_in_beta-oxidation_of_fatty_acids; 12263_2019_632_MOESM3_ESM.xlsx-D_beta-oxidation-Unnamed_13
Genes (34): ABCD3, ACAD8, ACADM, ACAT2, ACOX1, ACOX2, ACSL1, ACSL4, ACSM2B, CPT1A, DBI, DECR1, ECHDC3, EGLN3, EHHADH, FA2H, FAM120A, FAM120C, GCDH, HADHA, HIBCH, HMGCR, IVD, MECR, MMUT, OXCT1, P4HA2, PEX19, PHYHD1, PPT2, SCD, SLC7A11, SPTLC1, VDAC1
